Paper: PMC12550243
Gene lists read by software from the paper's tables and supplementary files (Rummagene). Names were converted to human gene symbols, whatever the organism studied; row order is not kept.

Column: main.nxml-Table_2-Receptors
Genes (13): ADGRE1, ACKR5, GPR18, GPR22, GPR25, GPR21, CMKLR2, GPR19, GPR132, GPR6, GPR12, GPR3, GPR15

Column: main.nxml-Table_2-Unnamed_1
Genes (16): GPR63, GPR61, GPR35, ADGRG2, ADGRG1, GPR62, GPR31, FFAR3, GPR34, GPR52, GPR37L1, GPR26, GPR45, GPR32, FFAR2, FFAR1

Column: main.nxml-Table_2-Unnamed_2
Genes (15): GPR78, OXGR1, GPR107, ADGRG3, GPR75, GPR85, GPR84, ADGRG5, GPR88, GPR82, GPR87, GPR83, ADGRF5, FFAR4, GPR101

Column: main.nxml-Table_2-Unnamed_3
Genes (15): TPRA1, GPR171, GPR151, GPR161, GPR155, GPR174, GPR139, GPR153, GPR146, GPR143, ADGRD1, GPR148, GPR160, GPR173, GPR135

Column: main.nxml-Table_2-Unnamed_4
Genes (16): MAS1L, MRGPRX4, MRGPRE, ACKR5, GPR176, GPR137B, MRGPRX3, MRGPRD, P2RY8, GPR162, GPRC5C, MAS1, OR51E2, P2RY10, MRGPRF, OPN3

Column: main.nxml-Table_3-GPCR
Genes (7): GPR39, PTGER3, GPR132, FFAR4, S1PR1, FFAR1, PTGER4
